Gene lists read by software from the paper's tables and supplementary files (Rummagene). Names were converted to human gene symbols, whatever the organism studied; row order is not kept.

Genes (8): IDO1 KYNU KMO HAAO KYAT3 AFMID IDO2 AADAT
Column: Table_1.docx-0-Enzyme
Caption: cells are relevant. Several enzymes are expressed in these cells, for detailed information see **Supplement Table 1**  Click here for additional data file

Paper: PMC8861075
